Gene lists read by software from the paper's tables and supplementary files (Rummagene). Names were converted to human gene symbols, whatever the organism studied; row order is not kept.

Genes (819): FGF1, TEKT3, ITK, FRG1, TRIM71, NAP1L4, MUC3A, THRAP3, NGDN, CAB39, WNK4, CPTP, KLRG2, CCDC59, LCP1, FOSB, MTR, RSRP1, SLC6A4, MALL, NXPH1, CCDC144A, AMZ2, ROCK1, MAP4, FAM43A, DNAH14, PIGC, MSX1, VPS8, MREG, PPP1R1A, CDYL, PPP2R2A, ABLIM1, ZNF257, SLC6A3, SRARP, MYH14, POMGNT2, KCNJ10, SCAND3, ZNF709, ZNF266, SCARA3, PHF23, BSX, MBD2, LPL, GTF3C3, ZNF500, PDK2, SEC63, TPP2, CARMIL3, SNED1, SMG7, SHLD3, MBNL1, CC2D1B, ZNF136, CLK1, PPARG, CSMD2, THEM4, EFCAB11, FGD4, ETNK1, ANKDD1B, AAGAB, ALX4, ZNF2, NYNRIN, KRABD4, NBPF3, PPP1R21, TSPAN10, ZC3H12C, KDM4C, FOXR1, NRG2, NEURL3, ACTG1, CNTNAP5, MRTFB, SUPV3L1, CCND3, IGSF9B, CHMP7, HEATR3, PAX8, FIG4, ZNF527, TRMT44, SLC22A23, FBXL7, RFC2, INPP5A, KCTD16, PRDM12, POLR3E, HDHD5, TRIM56, USP45, TMEM203, VMA22, CCDC24, LMBR1, SELENOI, PLP2, TRIM67, FERMT2, VIT, CD300C, HMGCLL1, USP42, ANXA2, JADE1, ZG16B, ZNF878, NTNG2, DNAH17, RAB40C, PRUNE2, GOLGA8A, MARS2, FAM24B, ZNF33A, PRM1, UBC, IFT74, ZNF93, E2F7, SIRT2, SIGLECL1, LEO1, NEK5, CHD8, SH3BGRL, HSPG2, WDFY3, MYT1, CACNG5, MAML1, BANP, CLEC19A, ATAD5, PCDHA11, MIA2, PCP4L1, UGT1A6, GGCT, VWA5B1, TRABD2B, C22orf23, SLC20A2, GRIN2D, RASGRP1, CA5B, ITSN2, SETDB2, TUBA4A, PYM1, CALD1, GLDC, SPON1, ZNF880, PRCD, SOX3, NAA16, PCDHGC4, MYSM1, MAST1, CEMIP2, FAM178B, KMT2A, CBX2, FRZB, FCMR, ZNF627, RPL15, ZNF518A, CYB5A, AICDA, PCYT2, MIER3, TMEM168, COL14A1, HAPLN3, DNAH3, SCNN1A, ACSS3, SHC2, NPHP4, CCDC8, BTBD9, CRB1, TBCB, AMOTL2, FIBIN, ZNF217, LCLAT1, GLRB, CCNL2, CALB2, COPRS, AKIRIN1, GCFC2, ITGB2, COQ10A, FBXL13, SERINC3, ANKRD27, SBF1, PREP, LRRC41, PRKG1, NHS, SLC44A4, S1PR3, GLUD2, ATXN3, RER1, SERHL2, HNRNPH1, RTL1, LGALS2, L1CAM, MINDY4, FOXL1, COL2A1, MFAP3, UXT, BMF, RASSF6, INPP4B, AIF1, TPM2, ARHGAP32, LOXL3, SLC24A4, MAN2C1, AGO1, SHQ1, MAGT1, SPATA13, FIGNL2, TMC8, TNRC18, NOLC1, ARMC10, DGKA, MUC2, ZNF792, EPHA10, CYFIP2, SPATA22, CENPL, SAP30BP, PDP2, BAG4, HMGA2, AKAP1, COQ10B, ZNF586, POLD2, DPYSL2, FAM20C, ME3, RELA, INHBC, PTGS1, RABEP2, ACAD10, JARID2, GABRA4, MAP7D2, POU6F2, IST1, RORA, BLM, RPL29, SLC39A12, POLE, ABHD18, NOTCH1, SLC8A3, SNTA1, ZNF331, RPRD2, ZNF451, ASGR1, DYRK1B, SLC12A5, PCBD1, RASSF10, MAMSTR, PRR5-ARHGAP8, WIPF1, CYBC1, IKZF1, CD2, CD72, FKBP1A, CCDC86, ZNF195, FGF9, NFASC, MCF2L, RNF122, ITGA4, ARSD, SLC16A7, RBM25, CPN2, PSMD8, SYT3, SETD7, ZDHHC5, TMEM223, OR10G8, SPAG1, MECOM, CD164, ALDH18A1, FAM3D, MYF6, SERINC5, ZNF507, TRMT61A, RBM24, SPSB3, PCDH9, KLHDC8A, SOX2, SGSM2, LONP2, DBNDD1, MAPK15, USP20, TIE1, SMG1, TMBIM6, ADAT1, VGLL2, RAX, KLK2, ADARB1, LARGE1, KIF1B, NR2F1, ESRP2, RHPN2, NSUN6, TNFRSF25, FGD3, ZNF205, GABARAP, ARHGEF7, MAPK14, L1TD1, TMEM243, UBL3, TFDP2, PLA2G3, MANF, SHOX2, HEY2, FGFR2, MUS81, ALG1, SNRPD2, PIK3R1, TRIM2, CALCA, RIC8A, CERCAM, ATF3, SLC38A12, SNRPD3, PRSS50, MSRB3, CEP55, AMH, AK9, NAV1, ZFC3H1, TRPV1, NRXN1, SPRY1, AAK1, CPN1, OXR1, PXDC1, NUP43, GALM, CHKB, MEGF6, SPACDR, SYT15, DLK1, MYO3B, SMIM30, SNX24, KANK4, OR2C3, ZXDC, FAAP20, FUCA2, FAM162B, RNF130, FBXO8, PYCR1, C9orf50, TAS2R43, RASAL1, IMMT, IRX5, TDRD1, ADSL, RPS11, NDEL1, CREBZF, PNMA5, PRAME, ITGA7, ERP29, CCNL1, ORC4, SLC4A8, ASAH2, LTBP2, NDRG4, PAXBP1, ATP5F1A, PLBD2, ZFHX3, SYT10, SLA, CNNM2, CYP2E1, UBE2K, DUOXA1, ZNF682, PXN, MCM7, ZSCAN2, P2RX1, LARP6, WDR17, RHEB, ZNF354B, CADM4, LPIN1, PHKA2, FNDC3B, VPS51, WNK1, P2RX5, C2orf72, C11orf68, CD300LD, ZSWIM4, VWA5B2, CUL3, ADAMTSL4, HRK, MTMR9, MYRF, MAPKAPK3, CYP2A13, CGNL1, KANSL2, PADI2, PRMT5, SNX8, HSPA1L, DCAKD, KDM5C, HEATR1, GSR, TNNI1, SMAGP, LCK, ZNF385D, MADD, LAPTM5, CADPS2, OSR2, HPGDS, SNX21, CARD8, SYNDIG1, CIC, LRRC74A, ANO5, ARHGAP27, ARHGEF10L, SRPX, ATG7, COL18A1, TMEM18, HCRTR1, CCDC142, SLC37A2, RNASEH1, PRSS22, CLDN14, SLC71A1, RYR3, IGF2, ADGRL2, MAPK6, THUMPD2, OTOS, SIRAL2, TRPM7, BTBD8, HNRNPA2B1, PACSIN1, COL4A6, SERAC1, DHRS12, CCL21, GK5, TBC1D4, HHLA2, SFMBT2, CSF1, HMBOX1, FEZ2, GPSM1, TNNT1, MSL3, RPS6KA2, CHFR, RPS2, CHIT1, TUBB, IGLON5, SLC38A2, ST7L, MLKL, SLC38A7, FANK1, PDHA1, GNB1, ACOXL, MPL, TRO, CLEC2L, CREBRF, TXNDC17, ATXN10, SNCB, ATM, BRD3, SLC35F1, ACE, BORCS8, RACK1, MAN1B1, MYLK, LYNX1, TPD52L2, MEIOC, AGFG1, BAIAP2, MDH1B, ZNF185, TRADD, GAK, MZT1, KRTAP3-1, TXNL4B, PSEN2, VPS53, HSPA8, HTRA1, ESPL1, SIX2, TRPM5, ARL9, MTNR1A, ZBED4, MMACHC, SNURF, GGT7, TYK2, LTB4R2, CDR2L, EEFSEC, SPPL2A, KAT6B, EPPK1, HOXD1, ARHGEF15, METTL23, CYP4F11, TET3, SMAD9, POF1B, SLC12A4, TPH2, GIGYF1, NPM3, GZF1, CLIC4, NR5A2, STXBP4, RFX2, CERS6, CAMK2D, CRP, HSD11B1L, CAMSAP1, M6PR, TCEAL5, PDE4D, PCDH1, MTRF1, MEIS2, EML6, MRGPRX2, SLC6A2, AGPS, LRP3, KIAA1614, LTBP3, TTC12, MANSC4, PICALM, CEP95, SH2D5, SP1, C1GALT1, CCNJ, NECAB1, BCAR1, TSPAN31, BCR, ATF7IP, FRY, ZCCHC17, ADGRD1, CLEC3B, KLC2, RAG2, LYLDT1, TUBB1, ANGEL2, SNX3, AMPH, ANKRD28, KRTAP4-8, TENM3, CACNA1I, KCNJ6, DOCK9, CRYBA4, CHRD, ERC2, NT5C1B, EXOC3L1, ALDH4A1, DIS3, DLX2, GLB1, MLXIP, TGFBRAP1, ZNF490, PAG1, EBF1, TVP23A, KLHL29, STARD9, TRIM37, QSOX1, MAMDC2, NAV3, ETV1, MSANTD2, NWD2, SERTAD3, STAC2, RAP1GAP, ATP1A4, TRABD2A, LHFPL5, EPHA7, MRGPRF, ZNF133, UBXN7, ESR1, RPS6KB1, IRGC, TRIL, ANKZF1, RPS26, CAP1, PRKACB, FMC1, EFR3B, SRSF12, G3BP2, IL6ST, IPCEF1, ZNF638, ZC3H14, COX11, CPT2, TEX38, GIMAP5, GREM2, CLCN6, BRAT1, CHAD, HSPA12A, SCAPER, HSPB6, MGAT5, PILRA, CNGA4, IMPDH1, JCAD, NOL4, ATF7, CUX1, ACBD7, JAK3, DCTN4, ANXA11, C1S, SREK1IP1, EIF2A, DOC2B, PCDHGA2, MAOB, ATP5ME, DDX10, DENND2D, OTOG, ATN1, HELZ2, MED1, TSPEAR, ACSM5, SLIT3, RASSF2, PLCH2, DDX39A, CCDC61, KIF26B, NAGS, ZNF543, RHEBL1, KIF2A, SPCS1, AFG1L, C17orf67, ATP5F1B, PRDM16, RPUSD1, RNASE1, CTSA, PLAC9, CAMK2A, SRCIN1, MGAT4D, PTGER3, ARHGEF2, FAM227B, MGA, IVNS1ABP, CST6, FCRL1, MTMR8, SOWAHA, DCC, CRIP1, SLC22A8, HOXA2, AFF3, EXD3, MLN, PSMG2, PAFAH1B2, NFATC1, CPXM1, TMED3, GRAMD1B, TNXB, PLAC8, ZNF512B, RELL1, MYADM, PCDHA7, DHX57, DCDC2C, MCHR2, FUZ, CHST15, VPS13B, SYPL1, DEGS2, RET, TTC9C, IRGQ, PCSK6, HES2, COPG2, NRP1, TTC28, TMEM26, DPYD, WWTR1, SLC9A5, WWC2, CHD1L
Column: 41440_2025_2164_MOESM5_ESM.xlsx-3_8_list_of_a1_and_a2-Unnamed_4

Genes (1374): RYR2, ASXL3, MCM8, JRKL, SIRPB1, GRID1, SNCAIP, LRCH3, RER1, CXCL17, HLA-A, BRI3BP, ZNF207, NDUFA13, ERBB2, SGTA, ZNF766, TMEM51, TCF25, C8G, PPP1R11, KMT2B, ITGA8, SLC18A2, VPS51, MPDU1, RAD51AP2, MBD6, NABP1, CLPP, RNF181, ANGPT2, SH3PXD2B, CABP4, DNAJC1, MAP2, KCNE5, MAP2K2, SYNGR1, P4HB, MIA3, CIT, SLC31A2, SYT2, SGK2, CYC1, ATM, SIGLEC10, GNL3L, ACRV1, OSBPL5, PSENEN, PPIL4, FBXO11, TUBA1A, ZNF568, RAB4B, MYL9, TET2, RFC5, LRRC42, PRKAR2B, RASGEF1B, NHLH2, TCP1, LSM4, CTDSP1, GRAMD1B, SP5, HECW1, FGF13, EFNB1, ITGA6, ANKHD1-EIF4EBP3, VIM, ALK, TNFRSF9, BIN3, CRHBP, FXR2, AGO1, TESMIN, TBX4, RPS27, RBP3, CDS1, SNX31, CTNNBIP1, RAC2, PSMF1, ANKFY1, NFIC, CLEC4G, HS6ST1, SH2D3A, ARHGAP26, COL23A1, BMI1, USP54, MYO1A, NCEH1, ATP8B2, SFTPD, PAIP1, DIO2, ZNF790, RHBDD2, LMO4, UBE2L3, HTRA1, ZFHX3, C1orf115, FBLN2, U2AF2, PLXNC1, TNNT3, SKP1, PEBP1, AUP1, AMPH, TRMT44, MAN2A2, ASIC1, CFAP99, RWDD1, MED16, TRMT10C, FLT3LG, PCMT1, ALG1, ZNF613, SCARF1, FCRLB, MDM2, RHOG, RAB1B, ADAMTSL1, TUBB1, TRIAP1, MED12L, FADS3, C3orf80, SBF1, PTP4A1, LRPAP1, MAST3, GPS1, OTOP3, ATG4A, FBXO33, CRIP1, FBXW5, ARHGEF40, RPUSD3, DRC11, ULK1, GGT7, BBIP1, ZNF443, VAT1, EXTL3, SLC22A12, CHRDL2, AIG1, RABGGTA, DALRD3, LAMB1, FRMD7, PCDHA13, PIP5K1B, EPPK1, LUC7L3, IFNGR2, ZNF25, CORO2B, PRTFDC1, RPS18, FRMPD2, SIM2, MARK2, SIGIRR, ERGIC3, GPAT4, ZBTB40, GSTK1, MIA2, KSR2, RHOH, USP27X, NGRN, DEAF1, RNF41, WFDC3, ADAM28, PIGZ, PCDHB8, VWF, CTBP2, NPTN, TPPP, SMPD1, SSTR3, NBEAL2, WNT4, PHF23, TRAPPC1, RPL18A, AKT3, SFR1, SLC9A9, LYRM4, ZNF543, CXorf38, SLC5A12, STUM, SERGEF, ANKRD55, CSMD2, HAS1, PDS5A, EML3, MYADM, LDLRAD1, SEMA5A, TNFRSF19, SCAND3, PTCH2, LSM2, CRCP, RSPH9, FBLIM1, TIAL1, CBFA2T2, GFI1B, COPG2, EPB41L4B, DCLRE1C, SDHA, STX12, KLHL34, PDE4D, ZNF217, MFNG, PRDM11, STK25, TMEM201, NLRC5, SLC11A2, INPP5F, RAD1, ALDH2, BTN2A1, POTEA, HOXC4, IGSF8, SLC44A2, NAP1L3, CFP, GLIS2, MCF2L, CLEC19A, RNF144B, VPREB1, ZNF445, LGALS2, LAMTOR4, RIPOR2, TAF1, CNTNAP4, TTC9C, EBF1, LMX1A, HPS1, CCNY, BORCS6, CHRM2, TCL1A, CD200R1, ICAM1, LIMS1, DGKZ, IL36R, BACH2, MBD3, TRA2B, PPIB, ERI2, DAPL1, LYSET, ALKBH5, ARPC4-TTLL3, NF1, PADI2, ZNF615, SS18L2, DDHD2, LEP, SPEG, BAIAP2, FAM135A, TRPM8, RSPH14, PNN, UXT, PRELID1, DISC1, DNAJB4, AQR, RBKS, SGIP1, CUX1, FBXL13, SLC13A4, MLLT1, LRRC8C, RP2, THRB, POLR2J, MGMT, CLN3, SIRPD, AKR1D1, CEP85L, KLHL26, SCN1B, TUBA4A, SNX29, CCDC88B, TP63, KCTD1, DDOST, ZNF20, SLCO1A2, SF3A3, EBF3, ZFP91, R3HDM4, PLXDC1, DEFB121, TMUB2, NCOA1, MRGPRX2, VPS52, JPT2, UBASH3A, OR51B6, TMPRSS4, FOXK1, TNRC18, AGFG1, HVCN1, ARHGEF25, MTFR1L, DAXX, DDX39A, CT83, JUN, PLEKHO1, CHMP1B, SNRPE, WBP1, TRERF1, ORC6, TSPAN2, TPCN2, SPESP1, GNPNAT1, DCLK2, IRF6, FCRL1, RAG2, SCN8A, REC114, HIKESHI, FXYD1, ELFN2, TPO, CHCHD4, CRIP3, SNRPB2, TMBIM4, UTP23, RIMBP2, GAD2, ZBTB25, ELMO2, TRPC4AP, ADTRP, TMCC1, RAB36, TNFRSF1B, PEAK1, VEZF1, FAAP20, ZMIZ1, OSR1, OLFML2B, ZNF414, NELFB, SLC1A7, GLI2, CC2D1B, ARHGEF2, PHACTR2, ADAMTS12, TNK2, LARGE1, LRRC8B, MTUS1, MRPS22, SERTAD2, ZNF428, MLLT6, ARL4C, RNF167, C1orf210, TAS1R3, ZSCAN1, BOLL, CNTN6, KRI1, TRIM15, CD3E, KALRN, VSX1, UBL4A, KYNU, ARHGAP31, COL1A1, LDHB, ME1, CORO1A, DLG1, SLC26A2, PPP2R2D, NSUN6, CNR2, SUGP2, RBM6, ATP1A4, NKTR, SUSD4, CACNA1C, TWIST2, RAB40C, RMI2, PPM1A, ZNF616, BNIPL, PHAX, DMAP1, TUBA1C, ATF6B, FGL1, ASAP1, TFEB, OAZ2, SPAG5, BANP, ATP9B, MAGEB6, MESD, CD40, PI4KA, ARHGAP30, DPAGT1, ING5, MYH6, EMP1, IRAK1, ALMS1, NDUFC2-KCTD14, MTUS2, CCZ1B, KCTD14, CLYBL, AGBL4, SIRPB2, UBE2V1, CYP26C1, PRMT2, CDC25B, MT1X, TNFRSF25, PLEKHB2, PRADC1, GNMT, IL16, ITCH, COL20A1, EHBP1L1, ZNF660, LTK, MRGPRF, CCNL2, CLPTM1L, DECR2, PUM2, CLIC6, DBNDD1, FAM114A1, TAX1BP3, RCOR2, CAND2, RCAN3, SPAG8, HCRTR1, MDM4, STOX2, FGF19, CAMK2A, ARMH4, GABRE, KNDC1, KRTAP13-2, CCNL1, DMTF1, SHROOM3, BUB3, VAMP3, PNPLA2, CAB39L, GSDMD, CDIPT, SPTSSB, SDR16C5, HEG1, THEM4, BTBD16, LTB, PELI3, CD22, RNASEH1, ULK2, ZMAT1, AP1G2, IMPA2, AKT1S1, LRRC27, ZNF248, SLC39A3, ANKRD44, DGKA, ATF3, SCAMP2, MYO3B, EPS15, MREG, EIF5A, CYGB, KBTBD6, PIWIL2, ZNF292, MICAL3, SIRT7, LDLRAP1, SOX13, VAMP1, APOLD1, ACADL, KCNH8, DECR1, TMEM179B, ANKRD10, CIMAP1D, KAT7, TUG1, CBLB, MEPCE, OTOP2, RACK1, STX16, PMPCB, PDLIM1, INPP4B, KXD1, PLPP5, MSRB1, UBR3, SH3BGRL3, ZNF438, SLC47A1, KMT2A, MEIS1, RPL26L1, CACNA1E, TGFB1, PUS3, GNPTAB, NAXD, CFLAR, DMRT2, C6orf132, EIF4E1B, NPM2, PTH1R, LASP1NB, MAS1L, ZNF416, TSC22D3, FGF1, CELF5, ANKRD42, TENM3, RHBDL2, KRTAP10-11, PPP1CA, PSMD14, HLA-F, FZD4, LAPTM5, EFCAB11, MAN2C1, CELF2, TCF7, AQP6, PCP4L1, PGM1, GRINA, CSGALNACT1, TOP1MT, TERB1, C1orf167, SEZ6, STEAP4, C6orf89, PRKD2, WDR5, UBE3B, TRIM23, GAK, CACNA1I, HOXA9, SNTG1, UBAP2L, ID2, AKAP9, KLF11, RCAN2, UQCC6, RAVER1, NR2E3, PRR29, CLK2, ARHGAP42, PRICKLE1, ZNF532, NR4A3, AGPAT4, LIPG, ZNF696, HUS1B, ENDOV, SREBF1, TRIM42, AHNAK, EPOP, RRP15, XPO6, EPHA7, DIDO1, AGAP3, LYPD1, NSUN4, AP1S1, KCNB1, ST6GALNAC3, ACTN1, RIMS3, VDR, MGAT4B, CAPN1, MXD4, ARAF, IKBKE, MXRA8, FRMD4A, CD82, HLA-DQB1, ILK, DTNBP1, CFAP57, GULP1, CALML3, CBX7, IPO7, TSPAN18, CAMK2D, LARS2, SLC1A3, CHST15, OLFM1, USP32, SFI1, WEE1, MVB12A, NT5C2, TRMT2B, LMAN2, POLD3, RXYLT1, SPPL2B, SPIN4, CNNM2, C16orf78, TESPA1, PCYT1B, RSRP1, COBL, HAPLN3, PCCA, PPP1R9A, MPO, SLC17A5, NKAIN4, MKS1, PPM1F, MLF1, STK4, ABHD3, ITPR2, MROH2A, CATSPER2, COL4A2, ADAM23, C16orf95, DGAT2, ZNF625, ARMC9, ALG13, IKZF1, RNF216, MBNL2, AKAP5, ISG20L2, TIMM21, RNF170, CDHR3, HERC3, SLC35B4, MPP7, ZNF394, ZNFX1, NUBP2, SASH3, DPYSL2, HMG20B, LRP11, HOMER1, ABCC10, TTN, UTP4, KRTAP21-1, GTF2E2, PLA2R1, RNPC3, SPATA13, PRDM13, OLAH, DEDD2, MOB2, HOXA5, LARP1B, IREB2, UBE2I, ITGB3BP, RABGAP1L, RIBC2, ESYT2, OTULIN, GNAS, ARPC1B, ARHGAP23, OTX2, TUBB6, ST6GAL2, RIN1, EML1, NCKAP1, PLEKHA7, SIRT2, TAF5, CCDC142, CREM, EEF2, SLC5A6, CTSA, AREG, TMEM217, CYTH4, SLC37A1, VSIG4, SGSH, SGSM2, SCARA5, BICC1, SGSM3, TAPBP, ANKRD36, SPRED3, GSG1, PPP1R21, TRIM35, TSC22D4, IL27RA, ADORA2A, KIDINS220, RPL7L1, CCND3, HTR3E, C10orf105, ANKRD28, CAT, STIM1, CBX5, PICALM, KIF19, USP37, SCRN1, TSR3, ZDHHC8, FASTKD2, DCDC1, ANKRD11, IKBKG, SIN3B, NCAM1, SLC6A4, DAAM2, APH1A, PTPN6, CNTD1, PEX11G, PLAGL1, PGD, EGFLAM, DBNL, PARP4, C1QTNF8, RPL39, UBE2K, CACNA1A, CD6, STAG3, LHFPL1, RPL37A, NDUFAF6, ABLIM1, RPUSD1, ZNF185, PRSS54, SCGB1D2, C10orf143, HTRA2, TMC8, RNF183, TUBB, NCOR1, TRIP12, PSG11, ALOX15, OTX1, TTC7A, MGRN1, P3H2, BIRC6, ARHGAP12, SRA1, PDE4DIP, ASZ1, MKNK1, CRYGN, SYNJ2, NR4A2, RANGRF, RFX2, NPY4R, CRAMP1, ZNF512, PNRC1, EEFSEC, CSNK2B, PSMA7, CHODL, TMED4, CIMIP5, HDHD3, OR52I2, MAPKAPK2, AACS, CA5B, INSYN2B, CEL, CAMSAP2, USP31, SAMD12, NDE1, ANKRD17, PHC2, SLC4A8, TRIM56, HSPA4, BCAS2, ATRX, AUTS2, LILRA2, ZFAT, SGO2, CPLX2, ARHGAP5, NRCAM, NRGN, COPE, ZNF584, PPP2R2B, ACVRL1, ZFAND2B, SFMBT2, KCNJ3, FBH1, MUS81, FGD1, SH3BP2, NSUN5, PRSS23, RPL31, AFF3, TMEM119, CLDN18, ZNF268, DCAF17, RIMS2, CORO1B, TMEM101, ERMARD, LIMK2, DPYSL4, TGFB2, HMGN1, ZNF365, ADRB2, UBQLN4, WDR83OS, MADCAM1, LTAP1, TIPARP, HIP1R, SLC2A5, KCTD20, PLAU, RNF130, E2F7, PHF7, VWA5B2, TAF5L, EGR2, MMP26, RPL41, SSU72, PLP2, RUFY1, POU4F2, COG4, TBXT, PIGL, B3GNT9, SYT12, EFHC2, GIGYF2, CMKLR1, MLF2, WDR82, ZNF235, ADPRHL1, NRXN3, PROP1, CHKB, CNPY3, ITGAX, LMF2, SETDB1, VKORC1, WDR7, HMGB3, METRNL, TPM3, RPS26, MYBPC2, ATAT1, SSNA1, CFAP74, INTS6, CPED1, TMEM120B, CRYBB2, TAF15, LPA, BTD, ACOXL, MEIS2, ZNF695, TBC1D22A, ZBED8, EIF4G2, OR51A7, OTUB1, CNST, SRSF11, EDRF1, TNFRSF8, DCUN1D5, RBM25, TST, ABHD12B, ROM1, WNK1, PRKCB, KIF13B, CD2BP2, PSMD2, MSANTD1, SH2D2A, GPRC5B, HPCAL1, CEP44, IP6K3, RNF40, STK16, MYB, SV2B, ARHGEF7, FMO4, AMOTL1, TIMM8A, KLF13, SLC5A1, EWSR1, SYT6, VSIG8, GABRB1, PCIF1, HOXA10, RBM33, INCENP, CDK5RAP3, FGF4, TSPYL6, CMTM5, SRSF5, TSPAN14, CEACAM6, CYP11A1, CPNE2, F7, DPYSL5, FBF1, TTC29, CPN2, PPP1R14D, MARVELD1, MTERF4, SLC15A4, STK35, KIF17, RPL34, LHX9, POLDIP3, DGKI, SPINT2, ZC3H3, PLOD2, GALNTL6, ADORA3, EXOC3, OSBPL9, WNT2B, NUAK1, SEMA4G, NMUR1, LZTS2, RPS6KA5, MAPK8IP3, CFAP144, PSMD3, FANCF, COMMD9, GNA11, SNRPD3, DLX6, PSD4, ESYT3, SELPLG, CFAP45, RGS4, PSMB8, ARF1, ADGRL4, B3GAT1, SPRYD7, POLA1, HNRNPA2B1, GRID2IP, CLRN1, MLXIP, SNRPD1, DHX16, DNAAF5, RUNX1, TM2D2, HIPK2, ZNF500, CENPL, IL18BP, P2RX1, KLHL6, ARRDC1, DUSP19, HLA-DMA, IFNAR2, SLC35E2B, RETN, HERC2, NSMCE1, GABBR1, GAS2L2, WNK2, GFRA2, TP53INP1, LRRC3B, ROR2, UBE2D3, TUBB4B, TOP1, ZNF566, PHF21B, NUTF2, ADIRF, TIMM10B, RPS6KB1, KDELR1, SLC6A2, SLC46A1, P2RY13, FKBP6, CFL1, KLF6, CPT1C, TMEM229B, CNIH1, CHD9, FAH, PLB1, CSNK1G2, TPRKB, ST7, NUMBL, MRPS34, PODXL, SHLD2, SP9, PIK3C3, ALAS1, ACTR1B, APEH, TAMM41, KIAA0930, ATMIN, NPM3, GPD1, ZFPL1, NAA10, ADGRD1, ANKRD45, TRADD, SH3KBP1, UPF2, DOCK8, NDUFV3, GALNT4, NDUFB11, BAP1, PRRG3, SEMA6D, ARL10, WDR27, TBC1D2B, ACSS3, ITIH3, TRIM7, FRG1, PSEN2, HOMEZ, ATAD3C, FCMR, FAM20B, TYW1, RTL5, KPNA6, GHRHR, SCNN1D, RSPH3, ACTB, WDFY4, LTB4R, ANKRD30BL, CPLANE2, KLK10, KHDC1, HTATSF1, TSPAN32, CACNG1, TPPP3, ZNF319, MEGF11, IL36G, MYLK2, FAM53C, MRPL43, OXR1, COX6C, TBR1, ZNF322, TMEM235, RAB11FIP4, ACTR1A, TDRD3, CPNE1, SUN1, PPP2R2A, RAB11FIP1, TWF2, NISCH, PRKG1, CTNS, NOP53, METTL23, CDC42EP1, SLC16A9, GSDMB, FMNL2, SPEF1, TULP4, ANXA4, FAM53A, GIMAP5, PIR, HNRNPU, PTPRZ1, ACSS2, EMC3, MYRIP, PDE4A, CCDC33, GATB, SIT1, SLC49A3, LASP1, SUPV3L1, PI4KB, SLMAP, MAPK4, MXRA7, USP42, ANKRD30A, MBTD1, SULT4A1, ZFC3H1, LEPROTL1, RBM39, SORBS1, KLK7, TP53, CAPN6, ARID1B, RPS3A, PDCL, CPTP, TSPAN11, TMBIM1, POM121L2, PLXNB3, MAP3K5, TMEM106A, BEND5, OXA1L, SRRM3, MDH1B, FRMPD3, SPCS1, INPP5K, TMEM95, SETD9, SYDE1, DAB2IP, SSR2, TRIM40, ABLIM2, CACNA1B, TAOK1, PDHA2, ATP2A3, LDAH, GSC2, RHOQ, FAM171B, STARD13, ASPSCR1, GUCY2D, ERCC8, TUNAR, ATP2B2, PCDH1, LRSAM1, RNF103, PAWR, HECTD3, SEMA5B, PPP4C, OR10R2, WWP2, NUP62CL, SLC38A8, ATP6V0B, TECR, HS3ST1, PANX2, SLC61A1, SON, DRAXIN, EDEM1, TFPI2, CCNO, VMO1, NR2F2, SAMD4A, RASGEF1C, NGEF, ADH1B, QRSL1, TBX15, MED1, CLHC1, GARIN5A, AKAP10, JDP2, CAPZB, ARHGAP21, CCL21, RPS2, NUBPL, CCDC43, ENPP4, IAH1, PPP1CC, PRKAR1B, NADSYN1, KCNK6, GABARAP, SLC8B1, ANKHD1, MPG, ATP5F1D, NPTX1, ANXA7, SNAPC1, MLX, FAM76A, ZFP42, PLEKHA5, NRXN1, CASP6, CARD14, NOSIP, KMT5B
Column: 41440_2025_2164_MOESM5_ESM.xlsx-3_8_list_of_a1_and_a2-Diastolic

Genes (842): MPZL3, ALKAL2, SMC2, WIPF1, PNPLA1, CHD8, VEZF1, HHLA2, SLC35E2B, HERC2, RNF6, TBL1XR1, UBE2L3, SNTG1, ZNF527, GRID2, ARHGAP22, CFP, UHRF2, GYG1, PPT1, USP30, PABPC4L, GAS2L1, ZMIZ1, CYP1B1, OR2C3, LPP, VTI1A, RAB22A, TENM3, CDC123, NDUFS6, ADGRL2, DPYSL4, CASQ2, COL6A1, TNFRSF21, PHKG2, UNC80, MGMT, VTA1, FXR2, GPD1L, ZNF790, VMA22, IFNGR2, EIF3F, SLC39A14, TCEAL5, RTN2, PARP4, GSK3B, HEATR1, BCAS3, SMURF1, SENP8, ILK, NUP58, WDR86, KIAA0825, TUFT1, PCCB, C1D, ANK3, INTS12, ALDH4A1, TNRC6C, SOX2, EMG1, IFITM10, NDRG2, TMEM240, CDC42EP3, ATG9B, SCARA5, DDX19A, TMTC4, MRPS15, PCNX2, TDRD3, RNF115, BAIAP2, TTI1, NIPSNAP2, RNF207, HNRNPDL, MUC2, S100B, PDP2, STMN1, ANAPC16, LPCAT2, SLC36A2, AURKAIP1, SP8, TP73, PRELID1, IPO5, LMNB1, CRTAC1, MAPKAPK3, CAMSAP2, RIMS3, DUSP11, NRG4, DDX54, SYNE1, JAKMIP3, GPD1, STARD9, LGMN, POMGNT2, PRKCB, PIWIL1, ALKBH3, P2RY1, ZNF610, ZNF625, VPS53, CEP290, VCL, ASAP1, ZNF142, PSMD6, PAPOLA, CMKLR1, KIF9, SLC12A7, ENTPD4, MPPED2, SMCO3, KRTAP2-4, FRZB, OR52J3, UBE3C, CNST, MPG, ZNF366, GPR3, UBE2D4, COPS9, TMEM91, POU3F3, USP32, SLC6A2, MCRS1, VAX1, ZNF674, NPEPPS, GNPTG, KDM1B, TAF8, SKAP1, GRIN2C, FBXO22, IL6ST, PRR5-ARHGAP8, TUBB, ZNF568, TUBGCP2, ASL, PEG3, ZNF665, GPR108, GREM1, ACTR3B, OPRL1, SWI5, PSMD13, UBE2J2, WBP1L, LRRC74A, FAT1, CPT1C, MCPH1, VIRMA, PLPP2, IL10RB, GPR143, KCTD14, MNAT1, OR2AG2, MYH7, ADI1, CTDP1, GNA15, PARD3, RSU1, RPS9, TMBIM1, TRAPPC12, ACSS3, LGALS2, FLOT2, DALRD3, NFASC, BBIP1, GCFC2, C9orf50, MSRB1, LRP4, PANX2, KLF13, PPP2R1B, CLOCK, NADSYN1, SLC5A12, LEO1, SNX10, SLC24A4, PDE4DIP, NCAM1, PXDN, SLIT3, POLR2F, GLUL, ARL13B, ATAT1, CLEC16A, GRAMD1B, STIM1, SNX20, APBA3, MLF2, CYB5R1, ATOH8, HMG20B, CHKB, TMEM229B, SLC35A3, NGF, CDYL, GCHFR, SIAH1, RPP38, TMEM178B, RNF41, SLC25A11, ZNF331, ZNF547, LRRC69, SEMA3C, CSNK2B, LMTK3, POLE, BICC1, PSKH2, TCERG1L, BCL11A, MPC2, ZNF134, AUP1, YBEY, TSLIG3B, CNTNAP5, ABHD3, CFAP184, MAT2B, ACSM3, PISD, HAUS5, INF2, MUC3A, PLAC8, NOC2L, BTK, PWWP2A, SLF1, PITPNM3, NFYC, ZNF507, TMEM161A, CFLAR, FRY, SDHB, MACROD2, MARK1, P2RX7, SYT5, ZNF836, PLXNA2, PRMT2, SIRT2, SCYL2, BFSP1, AMPD2, ATP5F1B, SP5, SLC27A6, GLUD2, SLC44A1, NUDCD3, RIGI, RPS6KB1, CDC42EP5, USPL1, TOR4A, IMPA2, RAB30, GLP2R, EYS, ZNF441, GATA3, MYRFL, TPM3, SAMTOR, SSTR2, EN2, AHCTF1, EXD2, CTTNBP2, NUCLEOLIN, CHST12, LITAF, DPYSL2, SSNA1, CCNY, STPG4, HCK, DECR1, GPX6, FXYD5, SCCPDH, KCNK3, MOB1A, SERINC3, MPDU1, GINM1, TRPM4, KMT2C, NPTX2, MYO5C, PSME1, GTF3C3, CCDC33, SLC19A3, ESRRA, FRMD1, EXOC3, PDS5A, PCDHA11, HS6ST1, QSOX1, LDAH, LMO4, FMNL2, PLEKHJ1, PPP1CA, KCNQ5, PEA15, PDE4D, MCF2, CLDN14, CPSF4L, HK1, AFAP1, SLC39A3, FAAP20, NTHL1, FGFBP3, KCTD1, MBD4, CBX5, HTATIP2, TRPM3, NRP1, PTCHD3, MTUS1, OAS2, ABLIM2, NKAIN4, SEL1L, USP45, RTL8B, FLOT1, TCL1A, YAE1, GPR137, GABRA3, TUBA1C, SLC44A2, MAP1LC3B, SLC38A2, P2RY12, PNRC1, RASGRP2, MRPL23, PRSS50, BRICD5, CHMP1A, CAMK1D, RPS20, TNFSF14, ZC3H12C, DEF8, TRAPPC1, C2orf81, TPM1, SNX29, PDE1C, P2RX5, SLC8B1, ATF3, NCKAP5, TXK, WDFY3, CCDC88B, NCOR2, RNF130, TNRC18, RYK, COL4A5, NDUFA2, GML, HTR1A, MTURN, VIPR2, TRIM15, TMEM201, CLIC1, AMBRA1, IL3, SLC26A5, LSM2, AHCYL1, COASY, TYW1, ZFAT, OTOP3, PPP2R2D, CFAP54, PLAU, BPIFA2, DCDC1, OSBPL9, TRIM39, CAPN7, BICD1, ASZ1, PSMG2, CENPL, CAPZB, GAK, RAB3IP, APBB1IP, KIF2A, PFN2, UBE2W, SIGLEC7, LEPROT, JPH1, SUN1, PGD, MPL, MDGA2, ATRAID, KIAA2013, GNB2, THBD, JAM3, CFL1, CHRM2, SMAD9, TKT, CRYZL1, PHF23, COL18A1, CCDC47, NAP1L4, KCP, AGPAT4, MPIG6B, APCDD1L, MSANTD2, CSGALNACT2, ZNF250, OSR1, CLEC1A, CEACAM20, NIPAL2, SNAPIN, PARVB, OR8J3, SUPT20HL2, CADPS, MAU2, DGAT1, UBE2F, KLHL29, ARHGAP15, CALD1, DDX51, PCDH1, CD2BP2, DOK7, SRSF9, ABHD17B, KCNH2, DLG2, CRIP1, GRIA2, DNM2, NAA10, KDELR1, ZNF33A, S100A11, CATSPERZ, ZCCHC14, NR5A1, IFT80, ZNF581, GAREM1, CAMTA1, BUB3, MYL6, NT5E, TFG, MAGIX, SYNRG, RNF17, MROH5, WNK1, AFG1L, DYNLL1, OBP2A, CUL4A, ATP6V0E1, KCND1, ELOVL1, SH3BP2, NGRN, CC2D1B, IRGC, CD82, CCDC167, RET, HOXA13, RCC2, PTPRZ1, ZNF264, ZUP1, FBXL13, MUS81, MRPL12, PRPF19, PPP4C, EDEM1, FKBP1A, SHROOM2, MUC12, PCDHGA8, PDE4A, PPIE, IFT54, TMEM168, ZNF577, UBA3, GLIS1, MEX3B, GAPDHS, TBCD, ADIPOR2, KIF6, SMAGP, ZFTRAF1, RPP30, C10orf143, MEIS2, MAP9, RASGEF1B, VPS52, SLC22A17, TMUB2, LRPAP1, CR1L, C12orf76, STXBP5, NRXN1, CYB5R3, TRIM40, B9D1, LUC7L3, DHRS11, GNAS, KAT6B, RPS18, MATN3, HTRA2, CCDC152, PTBP3, METTL23, SNAP23, HDAC8, ARPC1B, AHNAK, RFPL4B, TUBA3C, CACNG8, C3, ZC3H11A, MAGEC1, RHOT1, SOX13, PAFAH1B2, PLEKHH1, PPP2R2A, DESI2, PRKAR2B, DAB2IP, F7, DAP, ESF1, PBK, GK5, C6orf141, SLC35F5, FAAP100, PHF20L1, MATN4, HPGDS, ST7L, CIDEB, MLX, KMT2A, BIN2, PXN, LRRC52, TMBIM6, PAG1, DEAF1, FIG4, GPX1, PIGQ, DCAKD, DOCK9, SIX2, RAP1GAP2, ARHGAP23, CENPN, EIF4E2, TUBA4A, DRC5, TES, TPD52, TUBB1, PRELID2, CLSTN3, GRM2, LRRFIP1, STAM, TEDC1, DUSP7, RHOG, CSRP1, ZNF773, NPTN, NDE1, PELP1, MSANTD1, GPX4, ZNF746, PSG8, CSF1, GABARAP, NDRG4, ZNF287, FOXG1, PCDHA7, NFIB, CCNDBP1, TLE1, SPEG, TNKS2, PRDX3, INPP5A, ARHGAP42, PRKCD, LSM10, PPIA, RREB1, AKAP12, CCNA1, NYAP2, STX7, TBC1D31, ECH1, PCP4L1, ATG9A, PINK1, LMBRD2, WNT10B, MAPK3, ISG20L2, CCDC138, C3orf80, ANKRD27, AQR, ACTB, NFATC1, SLC9D1, DDHD2, ST18, MAP3K7CL, PRDM2, MOB2, GSTO1, ARID5A, OXNAD1, ATXN1, DGAT2, THRB, TRMT6, ADD1, ENTR1, SNRK, CCDC142, RUFY1, RER1, RNF167, MFAP2, NAMPT, ERCC6L2, DCTN2, ZNF292, ELFN1, SNX31, LY6G6F, PLB1, ACACA, ZBTB9, NAGS, KIF5C, POLR1D, PIK3C2B, CACNG1, PM20D1, SLC6A3, VAX2, DGKA, FLT4, PHC2, GZF1, RBM33, ANKRD17, TMCC1, FASN, RBFOX1, CPED1, CAPN3, IDI1, ZFPL1, CAB39, ESM1, IRAK1BP1, CLEC19A, CREBZF, OTUB1, ZXDC, SPAG6, JTB, UBE2A, RPS16, LRRC36, FGA, INMT, TLR5, ZDHHC20, SCAND3, SLC15A4, DNAJB5, DLGAP1, THOC5, KNCN, MXD3, MCTP2, LAPTM4B, NDUFV3, BTBD9, SP140, SLC4A8, ARL2, PTGS1, DCAF16, HDHD3, EPHA7, MAGEB6, ATP11A, GPR87, ESRP1, CNOT2, SPSB3, MASTL, ZSCAN25, SHKBP1, ATF6B, TXNDC12, ADAM19, SGSM2, RTN4IP1, CYTH4, SDHA, ATF2, MAGOHB, RABGAP1L, COQ10B, NR5A2, SLC26A2, TECR, TTC9C, ACR, PF4, RGS9, RBM20, DNAH8, ST6GAL2, SYNGR2, ZNF354B, SDHC, ANGPT2, TLE4, ZBTB16, ZNF93, EFNA5, CNOT7, COX7A2L, SMYD3, DLK1, MPND, TRIP12, SHROOM3, TPPP, CDH4, BEST3, ZFYVE26, MICAL1, TMC6, ZC3H12A, PIR, XPOT, GPHA2, NDUFV2
Column: 41440_2025_2164_MOESM5_ESM.xlsx-3_8_list_of_a1_and_a2-Unnamed_7

Genes (693): IDUA, SARDH, DIP2C, COL11A2, CENPP, PSRC1, SORBS1, HAS1, ANKLE2, LRRC20, DNAH2, NFASC, MTMR10, TM6SF1, TMEM178B, ZNF185, GUCY2D, KDM6B, LYLDT1, MMEL1, ZNF714, SRSF2, TRAF3IP3, FAM135A, ZMYND15, YIPF4, MCTS1, CTSZ, PPP1CC, TMEM44, ESYT3, LTN1, CEP152, DDX17, PSD3, KPLCE, SREBF1, FCMR, RIMKLB, HK2, EPHA5, GRID2IP, MITF, ARFGEF3, PFKFB3, SEMA3A, DTD1, CAMTA2, RNMT, CHD9, ABLIM2, CD226, ARL10, IKZF1, HEATR5A, B3GNT9, ATP9B, ZNF841, STK4, RUVBL1, GPATCH1, ANKS1B, KAT7, RFX5, DPF3, COLEC11, PMPCB, XKR7, MLANA, VSIG4, LUC7L3, SEC22A, TNXB, GGPS1, SP140, CACNA1B, CBLB, PCNX4, SUSD4, CLRN1, SLC5A12, RHOH, TRIM10, XPO5, MAST3, MICAL2, CDYL, C10orf88, ZBTB25, TMEM232, C1GALT1, RPS2, ERC2, CCNL1, PCDH11X, MEIS2, E2F7, C20orf173, MESP2, TTC29, PRPF38B, POLR2E, BANP, SEMA6D, SERP2, TIAM2, RNF39, OTOGL, TMCO5A, C2CD2L, MASP1, PLCL1, RIMS3, STT3B, ZNF451, TSSK1B, ASPSCR1, ROBO2, DCLK1, ADD1, KRTAP5-10, NFKBID, PCSK2, C1orf167, GABPB1, DEGS2, APPL2, DGKA, RNF182, CCSER2, CYP39A1, GPRC5B, CRISPLD2, SPIN4, LDLRAP1, PPM1N, BRI3BP, TOMM5, PI4KA, IQCN, TTC7A, TP53, TBR1, NHLH2, ACOXL, SERPINA5, P2RX6, CD93, DDHD2, RBM12, RFXAP, RMI2, RPL23, ITGA6, ZBTB22, ST3GAL1, NAP1L3, SMO, TTN, FZD4, KANK4, BTD, MKS1, SPRR4, CHFR, VWF, SPACA3, KCNE5, LRCH3, GAD2, EFCAB11, GPR35, IGSF8, PLAU, ARHGEF10L, DYNC1LI2, ZFHX3, NUTM2D, CRACR2B, SCAMP1, ZNF385C, XXYLT1, N4BP2L1, SHTN1, LAPTM5, LYPD5, ATF6B, AMPH, HS1BP3, DUS4L, KCP, ZSWIM4, PIAS4, TESPA1, MPZL2, ATM, SLC22A23, MAPK8IP3, TSPAN32, SEZ6, UROC1, ELSPBP1, RGS22, CSNK2A2, GABARAP, CEP85L, AEN, PABPC3, FOXL1, DENND1B, SNX29, CD82, GRID1, ARHGAP15, SNTA1, MTAP, MAS1L, AMBRA1, BAIAP2, RACK1, RUNX1, NSD3, SH3KBP1, TENM3, PER3, ZMYM5, HNRNPK, SNAPC1, CSNK2B, ANKRD11, PAGR1, TMED7-TICAM2, DHRS11, NR2F2, CMKLR1, OSR1, ZNF804B, HS3ST5, AKR1C8, ANKLE1, CNTD1, FBRS, POFUT1, ADGRA3, NDUFS4, DPCD, ZC3H11A, AAK1, SYNGR1, FTCDNL1, POU6F2, GATB, PON2, PRR5-ARHGAP8, TZMP1, NCKAP5, SPATA13, NUTF2, CBX7, PTH1R, CNR2, TRIM50, CDHR3, SLC17A8, KALRN, CLASP1, TCF25, SFRP4, FNDC3B, MRPL34, SLC19A3, ZFYVE28, MUC2, E2F6, TMED4, NOL4L, ZNF577, SRSF11, NSUN5, ZP4, RABGAP1L, FBXO3, APTX, MED9, TCF12, PSMD14, THEM4, HGS, ADGRL3, PMVK, PAX2, ZNF420, PRPS1, CDK12, RAP1GDS1, LCK, FXYD5, JPH1, NTF3, WNK1, CEP350, PLEKHA5, RBM15, TUBA1A, ASB9, OTUB1, CDH3, TRADD, EML4, FAM174B, RPS6KA3, CAMK2D, AGXT, IP6K2, WDR33, USP45, TUFT1, ERH, PLIN4, MED12L, ZNF485, RASSF2, HSF1, GSTCD, NSDHL, MRPL48, PHF12, PLP1, TFG, ITGA4, HIVEP3, C10orf105, KIF6, ZNF709, UBE3B, TMEM35A, GLIS2, HNRNPLL, UTRN, ZBED4, RPL31, DEAF1, EBF3, NXPH4, SUN1, TRMT13, PPP1R21, RNPC3, LRAT, SLC35E2B, NUDT10, ZFAT, CLXN, SPG7, DDX5, DAPL1, ATG9B, ANKHD1, AFAP1L1, SEMA5A, ANXA7, HOXA9, LMBR1, POTEF, LYRM4, HMGB3, OSMR, SPEG, UQCC3, KCNH7, CFAP46, ATOH8, SPATA7, MMP26, SF1, VWA5B1, MSI2, VAT1, ARF1, SNRPE, CEP95, MRPS34, RSPH4A, ENY2, PROSER3, CD84, NUBP2, D2HGDH, DOCK8, NFIA, VPS13B, FGFR1, TIMM8B, MAML3, POM121L2, APP, TRIM39, DNAJB4, SRSF5, ACACB, RPL39, CACNG7, ST6GALNAC3, SERINC3, OLFML1, DLGAP2, RPL26L1, ARHGEF40, BFSP1, RCAN2, DCBLD2, COX7A2L, RPL41, STOX2, LGALS2, TRMT44, RSPH14, MGAT4D, ITIH6, BARHL1, ZNF487, TPTE2, FXYD4, NCAPH2, KCTD1, SERPINA1, COL4A2, ZNF367, HTRA1, TCEAL6, PRSS33, FNDC1, MSI1, PAGE2B, PQBP1, HDAC11, EEFSEC, CDKAL1, SLC37A1, ERICH5, ST8SIA3, DMTF1, ANTXR2, ANKRD18A, SLIRP, KIF13B, RDM1, OR7D4, CACNA1E, ANKRD44, TBC1D22A, SELENOI, ATP5F1B, DVL3, COPG2, IL18BP, SNX32, ADH6, SLC44A2, LHX4, TCAF1, SBF1, PEX3, PCGF3, KCNK7, WDR5, CTCF, DRAXIN, TMEM179, WIPF1, PHF14, IL16, EIF4G2, ZNF880, ELF1, CRMP1, ANLN, PCDH1, DGKI, RBM25, NMB, AHI1, COL4A6, ZNF732, TUBB4B, NT5C2, SIRPB2, RASGEF1C, TRAPPC11, ANO1, TBC1D1, FBXL2, ELN, SDHC, AGBL4, CACNG1, ABHD17A, ANO5, GCNT2, KCNK10, ITGA11, DZIP1L, CBLC, MAP3K15, PGM1, TRIP12, CDC27, PLEKHG6, CFAP74, RBM39, NEUROD6, GULP1, CHD1, CD2BP2, SPTY2D1, MYNN, ATXN7L1, NCOR1, SNX9, FUT8, BCAM, ZNF248, SDR16C5, MROH8, CLEC19A, OXR1, KCNRG, ICAM4, ZDHHC11B, NGRN, CECR2, LAMA1, DEDD2, CATSPER4, ZBTB47, PDE4A, EVC, ZBTB12, CKMT2, KRT78, CFAP144, TIAL1, PLP2, TAPT1, SLAIN2, TMEM229B, RAD1, SOAT2, TUBA4A, GNAL, ZNF543, NECTIN4, MED1, MAMSTR, BMP1, PGAP3, WWOX, CD300LD, TUBB, DR1, TNFRSF13B, FXYD2, ST7, CDK13, MECOM, ITSN2, TRABD2A, FBXL13, CCDC122, DNAAF5, HOXA10, DCDC2C, PDZD7, ARHGAP6, LANCL1, MS4A15, TBC1D25, NRSN1, ZNF331, LRRC8C, LAT, EFHC2, NECAP2, USPL1, C17orf67, NUMBL, KLHDC4, SLC39A9, PUM2, CORO2B, DNAI1, SFMBT2, BSX, CFAP45, CCDC71, LMF2, METTL21A, CPT1C, AHNAK, EMP2, VSTM2B, TYW1, MCM9, UMOD, BHLHE22, CFAP99, SH3BGRL3, SCN8A, CCDC186, SLC39A14, CAB39L, CDH5, IFT52, CPTP, MGAT5B, FAM135B, MFGE8, ZMAT4, SPATA21, CRISPLD1, SLBP, ARHGAP42, KLHL15, ZNF518A, NHLRC1, EIF2S2, PCDHA11, TIPE2, STAG3, CHRNA10, DECR2, PNRC1, CACNA1A, RWDD1, CD200R1, CLCC1, ATP6V0B, KMT5B, C2orf92, MTHFD1L, POU2AF1, IL15RA, MRPL19, HTR3C, CCDC149, ZNF292, CLEC16A, PPP2R2D, FOXK2, VSIG8, VAMP3, RPL18A, TRPM7, DBN1, SLC20A2, ZFC3H1, POPDC1, CYTH4, TUBA1C, THUMPD2, GAL3ST1, FAM186B, MRGPRX2, RNF41, THRB, PSMC2, CFAP157, PBLD, CNTN6, ADCYAP1R1, PPP1CA, PLPP5, EBF1, RIPOR2, SLC35F5, SCAND3, PRG4, ZNF253, AFF3, NSRP1, MFAP4, GPSM1, CDC42EP3, TAF15, CTSE, ELFN2, TMEM132A, MYLK2, SNED1, FBXO31, UTP23, CGNL1, FMN2
Column: 41440_2025_2164_MOESM5_ESM.xlsx-3_8_list_of_a1_and_a2-Hypertension_140_90

Paper: PMC11972964 (part 6 of 7)
